Paper: PMC11530610 (part 5 of 5)
Gene lists read by software from the paper's tables and supplementary files (Rummagene). Names were converted to human gene symbols, whatever the organism studied; row order is not kept.

Column: mmc3.xlsx-WGCNA-Unnamed_773
Genes (6): EEF2 GPR37 HPS1 RPL21 TCP11 ZNF844

Column: mmc3.xlsx-WGCNA-Unnamed_774
Genes (6): FKBP5 GCC1 GTF3A HPSE2 MAP2K2 PODNL1

Column: mmc3.xlsx-WGCNA-Unnamed_775
Genes (6): FSCN3 MAPK13 MTIF3 SORCS3 SYDE1 YJU2

Column: mmc3.xlsx-WGCNA-Unnamed_776
Genes (6): BNIP5 CYP4F12 LRRC4 POLR1D SORCS1 STAP2

Column: mmc3.xlsx-WGCNA-Unnamed_777
Genes (6): KLF2 POMP PXT1 RBM28 SH3GL1 TCF7L2

Column: mmc3.xlsx-WGCNA-Unnamed_778
Genes (6): AFAP1L2 GARIN1A PIM1 STARD13 UBXN6 USHBP1

Column: mmc3.xlsx-WGCNA-Unnamed_779
Genes (6): ABLIM1 ALG5 GARIN1B LGI4 MYDGF TMEM217

Column: mmc3.xlsx-WGCNA-Unnamed_780
Genes (6): ATRNL1 FXYD1 KCP MICOS13 TBC1D22B ZC3H13

Column: mmc3.xlsx-WGCNA-Unnamed_781
Genes (6): CLPP FXYD7 GFRA1 LRCH1 SPMIP1 ZFAND3

Column: mmc3.xlsx-WGCNA-Unnamed_782
Genes (6): ALKBH7 EBPL GLP1R KRTDAP NRF1 SLC18A2

Column: mmc3.xlsx-WGCNA-Unnamed_783
Genes (6): DOCK9 FGFR2 KIF6 PSPN UBE2H ZNF540

Column: mmc3.xlsx-WGCNA-Unnamed_784
Genes (5): COPG2 CPXM2 CRB3 FOXP4 TEX30

Column: mmc3.xlsx-WGCNA-Unnamed_785
Genes (6): ERCC5 LRGUK MDFI OAT PEX11G PLEKHG2

Column: mmc3.xlsx-WGCNA-Unnamed_786
Genes (6): AGBL3 CAMSAP3 CCNB1IP1 EID2B FOXI2 MED20

Column: mmc3.xlsx-WGCNA-Unnamed_787
Genes (6): CCND3 CEND1 NUMBL SLC13A4 TEP1 XAB2

Column: mmc3.xlsx-WGCNA-Unnamed_788
Genes (6): APEX1 LUC7L2 MRGPRE SNAPC2 TAF8 TGFB1

Column: mmc3.xlsx-WGCNA-Unnamed_789
Genes (6): ART5 CTXN1 DAD1 PINLYP PTCRA TAS2R4

Column: mmc3.xlsx-WGCNA-Unnamed_790
Genes (6): CD320 PSMB5 PTK7 RELB TAS2R5 TRIM6

Column: mmc3.xlsx-WGCNA-Unnamed_791
Genes (6): APBB1 EXOC3L2 LRRC73 PRSS37 RAB11B ZFHX2

Column: mmc3.xlsx-WGCNA-Unnamed_792
Genes (6): DCHS1 GPR4 SPTSSA TCAF2 VEGFA ZNF414

Column: mmc3.xlsx-WGCNA-Unnamed_793
Genes (6): DMPK EAPP MYMX PIN1 ZNF215 ZNF783

Column: mmc3.xlsx-WGCNA-Unnamed_794
Genes (6): EIF3G GEMIN2 KRABD3 NOVA2 SYT9 TDRD6

Column: mmc3.xlsx-WGCNA-Unnamed_795
Genes (6): FKBP3 HIF3A MEP1A MRPL4 OLFML1 ZNF862

Column: mmc3.xlsx-WGCNA-Unnamed_796
Genes (6): ADGRF5 ATG9B CYB5R2 KEAP1 PTGIR RPS29

Column: mmc3.xlsx-WGCNA-Unnamed_797
Genes (6): ADGRF1 AP1M2 ASIC3 GNG8 LRR1 STK33

Column: mmc3.xlsx-WGCNA-Unnamed_798
Genes (6): EMP3 LYVE1 RBM33 RPL36AL TMED1 TNFRSF21

Column: mmc3.xlsx-WGCNA-Unnamed_799
Genes (6): ADGRF4 DKK3 DNAAF2 MAMSTR RNF32 YIPF2

Column: mmc3.xlsx-WGCNA-Unnamed_800
Genes (6): NOM1 PARVA PTCHD4 RASIP1 RTRAF TIMM29

Column: mmc3.xlsx-WGCNA-Unnamed_801
Genes (6): CRISP2 PLEKHA4 PSMC6 PTPRN2 SPON1 SWSAP1

Column: mmc3.xlsx-WGCNA-Unnamed_802
Genes (6): CNIH1 CRISP3 ECSIT PTPN5 TULP2 ZNF596

Column: mmc3.xlsx-WGCNA-Unnamed_803
Genes (6): CGRRF1 ELOF1 ERICH1 NAV2 PKHD1 SLC6A16

Column: mmc3.xlsx-WGCNA-Unnamed_804
Genes (6): ACTR10 GSTA2 NELL1 SLC17A7 TRMT9B ZNF441

Column: mmc3.xlsx-WGCNA-Unnamed_805
Genes (6): ANO5 FLT3LG GSTA1 PSMA3 TRIR TUSC3

Column: mmc3.xlsx-WGCNA-Unnamed_806
Genes (6): FCGRT FIBIN GSTA3 PRDX2 TIMM9 ZDHHC2

Column: mmc3.xlsx-WGCNA-Unnamed_807
Genes (6): BDNF DNASE2 GSTA4 JKAMP MTMR7 TSKS

Column: mmc3.xlsx-WGCNA-Unnamed_808
Genes (6): ASAH1 GCDH GCM1 LRRC4B MNAT1 QSER1

Column: mmc3.xlsx-WGCNA-Unnamed_809
Genes (6): CD59 FARSA FGF17 GCLC SHANK1 TRMT5

Column: mmc3.xlsx-WGCNA-Unnamed_810
Genes (6): CALR CD44 KHDRBS2 SLC25A37 SPACA6 WDR89

Column: mmc3.xlsx-WGCNA-Unnamed_811
Genes (6): FKBP1C GNRH1 PAMR1 RAD23A SYNE2 ZNF616

Column: mmc3.xlsx-WGCNA-Unnamed_812
Genes (6): ATP6V1D GADD45GIP1 OOEP STMN4 TSPAN18 ZNF610

Column: mmc3.xlsx-WGCNA-Unnamed_813
Genes (6): C19orf53 CCDC25 DDX43 EIF2S1 PRDM11 ZNF880

Column: mmc3.xlsx-WGCNA-Unnamed_814
Genes (6): GIPC1 HMBOX1 MTO1 PPP1R12C SERPING1 ZFYVE26

Column: mmc3.xlsx-WGCNA-Unnamed_815
Genes (6): DTX4 ELOVL4 ERH SARAF TECR ZNF772

Column: mmc3.xlsx-WGCNA-Unnamed_816
Genes (6): MBOAT4 NDUFB7 STX3 SUSD6 TENT5A ZNF416

Column: mmc3.xlsx-WGCNA-Unnamed_817
Genes (6): COX16 GSR HACL2 MS4A2 UBE3D ZNF671

Column: mmc3.xlsx-WGCNA-Unnamed_818
Genes (6): FAM32A NUMB PPP2CB SNAP91 TOP6BL ZSCAN18

Column: mmc3.xlsx-WGCNA-Unnamed_819
Genes (6): ANGPT4 CABP4 FCF1 SNX14 STAR TMEM38A

Column: mmc3.xlsx-WGCNA-Unnamed_820
Genes (6): NEK9 NSD3 SDCBP2 SYNCRIP TESMIN USE1

Column: mmc3.xlsx-WGCNA-Unnamed_821
Genes (6): CGA LETM2 MRGPRF NR2F6 SIRPA TTLL5

Column: mmc3.xlsx-WGCNA-Unnamed_822
Genes (6): ADAM32 ANO1 CFAP206 ERG28 LRP3 OXT

Column: mmc3.xlsx-WGCNA-Unnamed_823
Genes (6): AP3M2 FASTKD5 FCHSD2 HPN RARS2 SLIRP

Column: mmc3.xlsx-WGCNA-Unnamed_824
Genes (6): ADAM33 IKBKB LSR ORC3 PPME1 SNW1

Column: mmc3.xlsx-WGCNA-Unnamed_825
Genes (6): AKIRIN2 EML5 HSPA12B LIPT2 PXDNL RBM42

Column: mmc3.xlsx-WGCNA-Unnamed_826
Genes (6): ANKEF1 CHRDL2 ETV2 NRDE2 PNRC1 RGS20

Column: mmc3.xlsx-WGCNA-Unnamed_827
Genes (6): KLHL35 NDUFB1 PDE7A SDHAF1 SNAP25 SRSF12

Column: mmc3.xlsx-WGCNA-Unnamed_828
Genes (6): GSC ISM1 RRAGD SYNE4 THAP12 TRPA1

Column: mmc3.xlsx-WGCNA-Unnamed_829
Genes (6): CLMN FUT9 KCTD14 KIZ MRPS28 THAP8

Column: mmc3.xlsx-WGCNA-Unnamed_830
Genes (6): FAM181B GLRX5 KLHL32 TBCB THBD WWP1

Column: mmc3.xlsx-WGCNA-Unnamed_831
Genes (6): CAPNS1 CCDC89 CD93 CNGB3 FAXC GSKIP

Column: mmc3.xlsx-WGCNA-Unnamed_832
Genes (6): CALB1 CCNC DEFB124 FAT3 HSP90AA1 ZFP14

Column: mmc3.xlsx-WGCNA-Unnamed_833
Genes (5): LRRC69 MAML2 REM1 TECPR2 ZNF566

Column: mmc3.xlsx-WGCNA-Unnamed_834
Genes (6): HERC2 ID1 PGR POPDC3 SLC26A7 ZNF382

Column: mmc3.xlsx-WGCNA-Unnamed_835
Genes (6): COX4I2 CPQ MTMR10 QRSL1 TRPC6 ZNF461

Column: mmc3.xlsx-WGCNA-Unnamed_836
Genes (6): AVEN CFAP300 DUSP15 SLC25A32 SOBP ZNF567

Column: mmc3.xlsx-WGCNA-Unnamed_837
Genes (6): CCM2L EMC7 MMP7 PKHD1L1 SNX3 ZNF790

Column: mmc3.xlsx-WGCNA-Unnamed_838
Genes (6): AFG1L CCN3 EMC4 KIF3B PDGFD ZNF585A

Column: mmc3.xlsx-WGCNA-Unnamed_839
Genes (6): DEPTOR GUCY1A2 NOL4L NOP10 PPIL6 ZNF585B

Column: mmc3.xlsx-WGCNA-Unnamed_840
Genes (6): DENND3 ELMOD1 GGT7 SRP14 ZBTB24 ZNF527

Column: mmc3.xlsx-WGCNA-Unnamed_841
Genes (6): ADGRB1 CCDC9B FIG4 POGLUT3 PROCR ZNF793

Column: mmc3.xlsx-WGCNA-Unnamed_842
Genes (6): ARHGAP20 INO80 JRK TLDC2 WASF1 ZNF571

Column: mmc3.xlsx-WGCNA-Unnamed_843
Genes (6): DDO GLI4 KIAA1755 LAYN NDUFAF1 SPINT2

Column: mmc3.xlsx-WGCNA-Unnamed_844
Genes (6): MAPKBP1 NRBP2 PPP1R16B PPP2R1B SLC22A16 YIF1B

Column: mmc3.xlsx-WGCNA-Unnamed_845
Genes (6): CRYAB EIF3J PSMD8 SLC16A10 SPATC1 TOP1

Column: mmc3.xlsx-WGCNA-Unnamed_846
Genes (6): DBNDD2 DIXDC1 DUT MARCKS PAK4 WDR97

Column: mmc3.xlsx-WGCNA-Unnamed_847
Genes (6): HS3ST5 LYSMD2 NCAM1 PAF1 SCX SNX21

Column: mmc3.xlsx-WGCNA-Unnamed_848
Genes (6): PLTP ROS1 RSL24D1 SLC39A4 TAGLN TIMM50

Column: mmc3.xlsx-WGCNA-Unnamed_849
Genes (6): BACE1 BLVRB CD40 HSF2 KIFC2 PIERCE2

Column: mmc3.xlsx-WGCNA-Unnamed_850
Genes (6): CSE1L DSCAML1 FABP7 FOXH1 GTF2A2 SNRPA

Column: mmc3.xlsx-WGCNA-Unnamed_851
Genes (6): EXOSC5 FXYD6 GPT SMPDL3A SNAI1 TLN2

Column: mmc3.xlsx-WGCNA-Unnamed_852
Genes (6): CEBPB DMAC2 HEY2 LACTB SCN4B ZNF34

Column: mmc3.xlsx-WGCNA-Unnamed_853
Genes (6): CIAO2A DEDD2 MOCS3 RNF146 SCN2B ZNF7

Column: mmc3.xlsx-WGCNA-Unnamed_854
Genes (6): ECHDC1 GSK3A JHY ZNF217 ZNF250 ZNF609

Column: mmc3.xlsx-WGCNA-Unnamed_855
Genes (6): CLMP CSTF1 KCNV2 MTCL3 PAFAH1B3 SPG21

Column: mmc3.xlsx-WGCNA-Unnamed_856
Genes (6): C6orf58 PRR19 RBM38 SCN3B SLC24A1 SPATA6L

Column: mmc3.xlsx-WGCNA-Unnamed_857
Genes (6): CNFN INSL6 L3MBTL3 SNAPC5 VAPB VWA5A

Column: mmc3.xlsx-WGCNA-Unnamed_858
Genes (6): ADAMTS8 ENPP3 ETHE1 MLANA RPL4 SOX18

Column: mmc3.xlsx-WGCNA-Unnamed_859
Genes (6): ADAMTS15 C15orf61 CXADR ENPP1 UHRF2 XRCC1

Column: mmc3.xlsx-WGCNA-Unnamed_860
Genes (6): CYYR1 JAM3 RPLP1 RRAGA SGK1 ZNF223

Column: mmc3.xlsx-WGCNA-Unnamed_861
Genes (6): EVA1C IQSEC3 MLLT3 MRPS11 MYB ZNF225

Column: mmc3.xlsx-WGCNA-Unnamed_862
Genes (6): CCND2 CLTCL1 CRTC3 KLHL9 MAP3K5 ZNF234

Column: mmc3.xlsx-WGCNA-Unnamed_863
Genes (6): CHD2 CLDN5 DMRTA1 IFNGR1 NTF3 ZNF235

Column: mmc3.xlsx-WGCNA-Unnamed_864
Genes (6): CBLC LRRC19 LRRK1 PIANP SCARF2 SMIM28

Column: mmc3.xlsx-WGCNA-Unnamed_865
Genes (6): ACO1 ECT2L P2RX6 P3H3 POLR3K TOMM40

Column: mmc3.xlsx-WGCNA-Unnamed_866
Genes (6): AQP7 C1S CLPTM1 PPM1F REPS1 UQCC4

Column: mmc3.xlsx-WGCNA-Unnamed_867
Genes (6): C1R GNAZ HECA RPS2 TRAPPC6A UBE2R2

Column: mmc3.xlsx-WGCNA-Unnamed_868
Genes (6): BLOC1S3 C1RL CITED2 FAM219A GGT5 PKD1

Column: mmc3.xlsx-WGCNA-Unnamed_869
Genes (6): ADGRG6 ERCC1 GALT LHFPL7 MFAP5 SRRM2

Column: mmc3.xlsx-WGCNA-Unnamed_870
Genes (6): A2M GRM1 NIPSNAP1 SLX4 SPATA31G1 VASP

Column: mmc3.xlsx-WGCNA-Unnamed_871
Genes (6): EML2 EMP1 GAL3ST1 GLIS2 RAB32 SPAG8

Column: mmc3.xlsx-WGCNA-Unnamed_872
Genes (6): C16orf96 GUCY2C HINT2 QPCTL SLC35E4 STXBP5

Column: mmc3.xlsx-WGCNA-Unnamed_873
Genes (6): DUSP18 FAM221B IRF2BP1 MGP PPL RAET1E

Column: mmc3.xlsx-WGCNA-Unnamed_874
Genes (6): APOL3 CALM3 OR13J1 RAET1G RERG TMEM186

Column: mmc3.xlsx-WGCNA-Unnamed_875
Genes (6): AP2S1 APOL1 CLEC16A EPS8 GNE RAET1L

Column: mmc3.xlsx-WGCNA-Unnamed_876
Genes (6): FOXRED2 LMO3 RSL1D1 SAE1 ULBP3 ZBTB5

Column: mmc3.xlsx-WGCNA-Unnamed_877
Genes (6): KCTD17 PPP1R14C RERGL SNX29 TOMM5 ZSWIM9

Column: mmc3.xlsx-WGCNA-Unnamed_878
Genes (6): IYD KDELR1 LGALS1 MRTFB PDE3A TRMT10B

Column: mmc3.xlsx-WGCNA-Unnamed_879
Genes (6): ABCC9 ALDH1B1 ARL6IP1 BCAT2 MTHFD1L PDGFB

Column: mmc3.xlsx-WGCNA-Unnamed_880
Genes (6): ANKRD18A BAX LYRM1 MGAT3 ST8SIA1 ZBTB2

Column: mmc3.xlsx-WGCNA-Unnamed_881
Genes (6): EEF2K MIEF1 RGS17 RUVBL2 SOX5 ZNG1F

Column: mmc3.xlsx-WGCNA-Unnamed_882
Genes (6): C19orf73 CERK CNKSR3 SSPN USP31 ZNG1E

Column: mmc3.xlsx-WGCNA-Unnamed_883
Genes (5): KLHL42 NDUFAB1 PPFIA3 TFB1M XG

Column: mmc3.xlsx-WGCNA-Unnamed_884
Genes (6): ABHD17B ARHGAP17 PIH1D1 PTHLH SMS ZDHHC14

Column: mmc3.xlsx-WGCNA-Unnamed_885
Genes (6): EIF2S3 GCNT1 NOSIP NUPR1 SERAC1 TMTC1

Column: mmc3.xlsx-WGCNA-Unnamed_886
Genes (6): ATXN2L DIPK2B PRRG2 SYTL3 TSPAN11 UBQLN1

Column: mmc3.xlsx-WGCNA-Unnamed_887
Genes (6): BCL2L12 BOLA2B CHST7 QNG1 SYT10 WTAP

Column: mmc3.xlsx-WGCNA-Unnamed_888
Genes (6): C9orf153 CPNE8 DCTPP1 LPA PRMT1 TIMP1

Column: mmc3.xlsx-WGCNA-Unnamed_889
Genes (6): FUZ LRRK2 PACRG SECISBP2 SLC38A5 SRCAP

Column: mmc3.xlsx-WGCNA-Unnamed_890
Genes (6): AKT1S1 CNTN1 KCND1 N4BP1 NOL8 PDE10A

Column: mmc3.xlsx-WGCNA-Unnamed_891
Genes (6): ATF5 CACNA1F CENPP FTO PDZRN4 PRR18

Column: mmc3.xlsx-WGCNA-Unnamed_892
Genes (6): CARD19 CFAP20 NR1H2 PRICKLE1 SHROOM4 TTLL2

Column: mmc3.xlsx-WGCNA-Unnamed_893
Genes (6): CES2 EZHIP GARIN5A KIF25 NELL2 PTPDC1

Column: mmc3.xlsx-WGCNA-Unnamed_894
Genes (6): ANO6 DACT2 EMC10 GPR173 SLC7A6OS ZNF169

Column: mmc3.xlsx-WGCNA-Unnamed_895
Genes (5): AMIGO2 JOSD2 NIP7 PDGFA TSPYL2

Column: mmc3.xlsx-WGCNA-Unnamed_896
Genes (6): CYB5B ENDOU GPER1 NUTM2G TRO ZNF175

Column: mmc3.xlsx-WGCNA-Unnamed_897
Genes (6): CCDC180 NOB1 PPP2R1A SLC48A1 TMEM184A YIPF6

Column: mmc3.xlsx-WGCNA-Unnamed_898
Genes (6): ADAT1 CCDC184 CHST12 EFNB1 TEX10 ZNF808

Column: mmc3.xlsx-WGCNA-Unnamed_899
Genes (6): GAN LFNG RNF20 SPATS2 ZNF701 ZNF711

Column: mmc3.xlsx-WGCNA-Unnamed_900
Genes (6): CMIP FAIM2 GNA12 NIPSNAP3B ZCCHC18 ZNF611

Column: mmc3.xlsx-WGCNA-Unnamed_901
Genes (6): AQP5 HSBP1 SDK1 TAL2 XPNPEP2 ZNF320

Column: mmc3.xlsx-WGCNA-Unnamed_902
Genes (6): ELF4 ELP1 IGFBP6 KLHL36 SLC29A4 ZNF160

Column: mmc3.xlsx-WGCNA-Unnamed_903
Genes (6): AMHR2 CYTH3 GSE1 MAP7D3 MUSK ZNF347

Column: mmc3.xlsx-WGCNA-Unnamed_904
Genes (6): GABRE GRID2IP HOXC6 HSPBP1 SHOC1 ZCCHC14

Column: mmc3.xlsx-WGCNA-Unnamed_905
Genes (6): CBFA2T3 HOXC4 HSDL2 TMEM238 ZDHHC4 ZFP92

Column: mmc3.xlsx-WGCNA-Unnamed_906
Genes (6): BRCC3 ISOC2 ITGA5 SLC31A2 THSD7A ZNF778

Column: mmc3.xlsx-WGCNA-Unnamed_907
Genes (5): ANKRD11 FKBP15 PPP1R1A VWDE ZNF628

Column: mmc3.xlsx-WGCNA-Unnamed_908
Genes (5): ITGA7 RPL13 SCIN SLC31A1 ZNF524

Column: mmc3.xlsx-WGCNA-Unnamed_909
Genes (5): ARL4A CCDC106 CDC26 GLOD4 RPL41

Column: mmc3.xlsx-WGCNA-Unnamed_910
Genes (5): ABR CS ETV1 WHRN ZFP28

Column: mmc3.xlsx-WGCNA-Unnamed_911
Genes (5): ANKMY2 RBMS2 SMG6 SMIM17 TEX53

Column: mmc3.xlsx-WGCNA-Unnamed_912
Genes (5): AGR3 HSD17B6 MNT TSC1 ZNF548

Column: mmc3.xlsx-WGCNA-Unnamed_913
Genes (5): CEL LRP1 SHPK TWIST1 ZNF17

Column: mmc3.xlsx-WGCNA-Unnamed_914
Genes (5): ABCB5 GLI1 RALGDS ZNF549 ZZEF1

Column: mmc3.xlsx-WGCNA-Unnamed_915
Genes (5): ANKFY1 CDCA7L KCNT1 SLC16A7 ZNF587

Column: mmc3.xlsx-WGCNA-Unnamed_916
Genes (5): AVPR1A GPSM1 NFE2L3 PFN1 ZNF8

Column: mmc3.xlsx-WGCNA-Unnamed_917
Genes (5): CAMTA2 DNLZ HNRNPA2B1 MSRB3 ZBTB45

Column: mmc3.xlsx-WGCNA-Unnamed_918
Genes (5): CHMP2A INPP5E IRAK3 NUP88 SNX10

Column: mmc3.xlsx-WGCNA-Unnamed_919
Genes (5): C1QBP CCDC183 CPM SKAP2 UBE2M

Column: mmc3.xlsx-WGCNA-Unnamed_920
Genes (5): AJM1 HOXA1 KDM6B LGR5 ZCCHC3

Column: mmc3.xlsx-WGCNA-Unnamed_921
Genes (5): HOXA5 MAMDC4 NDEL1 TRHDE TRIB3

Column: mmc3.xlsx-WGCNA-Unnamed_922
Genes (5): HOXA9 LCN12 MPRIP NAV3 PSMF1

Column: mmc3.xlsx-WGCNA-Unnamed_923
Genes (5): ACSS3 COPS3 HOXA10 NSFL1C UAP1L1

Column: mmc3.xlsx-WGCNA-Unnamed_924
Genes (5): NDOR1 RAI1 RASSF9 SNRPB TRIL

Column: mmc3.xlsx-WGCNA-Unnamed_925
Genes (5): CYSRT1 IDH3B LUM PRR15 TOM1L2

Column: mmc3.xlsx-WGCNA-Unnamed_926
Genes (5): DCN EPN2 MRPS26 MTURN RNF224

Column: mmc3.xlsx-WGCNA-Unnamed_927
Genes (5): SARM1 SEPTIN7 SLC34A3 UBOX5 USP44

Column: mmc3.xlsx-WGCNA-Unnamed_928
Genes (5): ANO4 CIMIP2A DDRGK1 EEPD1 SDF2

Column: mmc3.xlsx-WGCNA-Unnamed_929
Genes (5): IGF1 ITPA SFRP4 STPG3 TLCD1

Column: mmc3.xlsx-WGCNA-Unnamed_930
Genes (5): ADISSP ENTPD8 GLT8D2 MYO18A POU6F2

Column: mmc3.xlsx-WGCNA-Unnamed_931
Genes (5): CENPB COPRS NFYB NSMF SUGCT

Column: mmc3.xlsx-WGCNA-Unnamed_932
Genes (5): C17orf75 C7orf25 DPH7 EID3 SMOX

Column: mmc3.xlsx-WGCNA-Unnamed_933
Genes (5): ALDH1L2 BTBD3 CAMK2B TUBB8 VPS25

Column: mmc3.xlsx-WGCNA-Unnamed_934
Genes (5): C12orf75 NET1 PURB RPL27 TASP1

Column: mmc3.xlsx-WGCNA-Unnamed_935
Genes (5): ADCY1 GPATCH8 NUAK1 RBM17 RRBP1

Column: mmc3.xlsx-WGCNA-Unnamed_936
Genes (5): CCDC43 IGFBP3 KIN OVOL2 WSCD2

Column: mmc3.xlsx-WGCNA-Unnamed_937
Genes (5): APMAP CORO1C DDC SEC61A2 SPATA32

Column: mmc3.xlsx-WGCNA-Unnamed_938
Genes (5): ABHD12 FAM107B KCTD10 MRPL10 VSTM2A

Column: mmc3.xlsx-WGCNA-Unnamed_939
Genes (5): DCLRE1C FAM222A HM13 PRR15L VOPP1

Column: mmc3.xlsx-WGCNA-Unnamed_940
Genes (5): ATP5MC1 BCL2L1 OLAH SCARB1 ZNF713

Column: mmc3.xlsx-WGCNA-Unnamed_941
Genes (5): FAM171A1 NUPR2 PDRG1 TMEM132B UBE2Z

Column: mmc3.xlsx-WGCNA-Unnamed_942
Genes (5): PHB1 PTER RABGEF1 SNTA1 TMEM132C

Column: mmc3.xlsx-WGCNA-Unnamed_943
Genes (5): CALN1 CHMP4B CUBN FZD10 SLC35B1

Column: mmc3.xlsx-WGCNA-Unnamed_944
Genes (5): ADGRD1 NME1 RALY STAM TYW1B

Column: mmc3.xlsx-WGCNA-Unnamed_945
Genes (5): AHCY FZD9 P2RX2 TMEM236 UTP18

Column: mmc3.xlsx-WGCNA-Unnamed_946
Genes (5): DYNLRB1 MRPS23 NSUN6 SGCG TMEM270

Column: mmc3.xlsx-WGCNA-Unnamed_947
Genes (5): GSS LAT2 MLLT10 RAD51C RASL11A

Column: mmc3.xlsx-WGCNA-Unnamed_948
Genes (5): ANKRD26 EDEM2 HSPB1 PTRH2 SLC46A3

Column: mmc3.xlsx-WGCNA-Unnamed_949
Genes (5): KATNAL1 MMP24OS SSC4D TANC2 YME1L1

Column: mmc3.xlsx-WGCNA-Unnamed_950
Genes (5): ACBD5 EIF6 MAP3K3 UBE2L5 UPK3B

Column: mmc3.xlsx-WGCNA-Unnamed_951
Genes (5): B3GLCT ERGIC3 GRM3 MPP7 PRKCA

Column: mmc3.xlsx-WGCNA-Unnamed_952
Genes (5): CFAP69 EPC1 FRY PSMD12 ROMO1

Column: mmc3.xlsx-WGCNA-Unnamed_953
Genes (5): CCDC7 FAM237B MAB21L1 NOL11 SCAND1

Column: mmc3.xlsx-WGCNA-Unnamed_954
Genes (5): AMZ2 CCNY CLDN12 RPN2 SPART

Column: mmc3.xlsx-WGCNA-Unnamed_955
Genes (5): BLCAP FZD1 RPL38 SMAD9 ZNF248

Column: mmc3.xlsx-WGCNA-Unnamed_956
Genes (5): CDK6 MRPL58 TOMM34 TRPC4 WASHC2C

Column: mmc3.xlsx-WGCNA-Unnamed_957
Genes (5): AGAP4 FREM2 HEPACAM2 STK4 SUMO2

Column: mmc3.xlsx-WGCNA-Unnamed_958
Genes (5): DNTTIP1 FOXO1 MRPS7 NCOA4 TFPI2

Column: mmc3.xlsx-WGCNA-Unnamed_959
Genes (5): ACOT8 ANTXRL DNAJC15 METTL23 PON2

Column: mmc3.xlsx-WGCNA-Unnamed_960
Genes (5): AGAP9 CTSZ DLX6 LACC1 TNRC6C

Column: mmc3.xlsx-WGCNA-Unnamed_961
Genes (5): DLX5 EIF4A3 LSM14B SERP2 TIMM23B

Column: mmc3.xlsx-WGCNA-Unnamed_962
Genes (5): ADRM1 AGAP6 HTR2A RNF213 TAC1

Column: mmc3.xlsx-WGCNA-Unnamed_963
Genes (5): PHF11 PPDPF RPTOR SGMS1 TECPR1

Column: mmc3.xlsx-WGCNA-Unnamed_964
Genes (5): BAHCC1 CSTF2T RNASEH2B SLC2A4RG ZNF394

Column: mmc3.xlsx-WGCNA-Unnamed_965
Genes (5): CCDC6 FAM124A RAB40B RWDD2B ZKSCAN5

Column: mmc3.xlsx-WGCNA-Unnamed_966
Genes (5): HNRNPH3 MYL12A PCDH9 SYNJ1 TRIM4

Column: mmc3.xlsx-WGCNA-Unnamed_967
Genes (5): IQUB KLF12 MYL12B RUFY2 SLC25A1

Column: mmc3.xlsx-WGCNA-Unnamed_968
Genes (5): DGCR6L EDNRB NODAL TNPO3 VAPA

Column: mmc3.xlsx-WGCNA-Unnamed_969
Genes (5): KLHDC10 PSAP PSMG2 SPRY2 THAP7

Column: mmc3.xlsx-WGCNA-Unnamed_970
Genes (5): DDIT4 KLF14 MIMS1 SLITRK6 YDJC

Column: mmc3.xlsx-WGCNA-Unnamed_971
Genes (5): EXOC4 MICU1 SDF2L1 SLITRK5 SNRPD1

Column: mmc3.xlsx-WGCNA-Unnamed_972
Genes (5): CLDN10 NPC1 NUDT13 PES1 SLC35B4

Column: mmc3.xlsx-WGCNA-Unnamed_973
Genes (5): C18orf21 CFAP70 CYREN DZIP1 TST

Column: mmc3.xlsx-WGCNA-Unnamed_974
Genes (5): MBNL2 MPST MSS51 SETBP1 TBXAS1

Column: mmc3.xlsx-WGCNA-Unnamed_975
Genes (5): AGAP5 ATP5F1A MYO16 PARP12 POLR2F

Column: mmc3.xlsx-WGCNA-Unnamed_976
Genes (5): DNAL4 F10 HAUS1 NDST2 SLC37A3

Column: mmc3.xlsx-WGCNA-Unnamed_977
Genes (5): AP3M1 GAS6 IER3IP1 PIP RPS19BP1

Column: mmc3.xlsx-WGCNA-Unnamed_978
Genes (5): KLHL33 POLR3H PRXL2A TMEM139 TXNL1

Column: mmc3.xlsx-WGCNA-Unnamed_979
Genes (5): CLCN1 RNASE4 RRP7A SH2D4B ZCCHC2

Column: mmc3.xlsx-WGCNA-Unnamed_980
Genes (5): ARHGEF40 BIK CYB5A FAM131B STAMBPL1

Column: mmc3.xlsx-WGCNA-Unnamed_981
Genes (5): ARHGEF35 BTAF1 HNRNPC MCAT ZNF407

Column: mmc3.xlsx-WGCNA-Unnamed_982
Genes (5): AJUBA ARHGEF5 ATP9B EXOC6 TSPO

Column: mmc3.xlsx-WGCNA-Unnamed_983
Genes (5): EFS PDE6C TPK1 TTLL12 TXNL4A

Column: mmc3.xlsx-WGCNA-Unnamed_984
Genes (5): CMTM5 CNTNAP2 FRA10AC1 PARVB RPS15

Column: mmc3.xlsx-WGCNA-Unnamed_985
Genes (5): CUL1 JPH4 KIAA0930 PTPRS TCTN3

Column: mmc3.xlsx-WGCNA-Unnamed_986
Genes (5): CC2D2B CRELD2 NYNRIN RPL36 ZNF786

Column: mmc3.xlsx-WGCNA-Unnamed_987
Genes (5): ARHGEF18 CMA1 GPR143 PIK3AP1 ZNF398

Column: mmc3.xlsx-WGCNA-Unnamed_988
Genes (5): ACTR3C CTSG MMS19 NDUFB11 RPS28

Column: mmc3.xlsx-WGCNA-Unnamed_990
Genes (5): ARAF CHPF2 COCH COX15 UBL5

Column: mmc3.xlsx-WGCNA-Unnamed_991
Genes (5): AP4S1 GET3 NUB1 PKD2L1 ZNF81

Column: mmc3.xlsx-WGCNA-Unnamed_992
Genes (5): AKAP6 PRKAG2 SEC31B TIMM17B ZSWIM4

Column: mmc3.xlsx-WGCNA-Unnamed_993
Genes (5): BRD4 CFL2 INSIG1 PDZD7 PQBP1

Column: mmc3.xlsx-WGCNA-Unnamed_994
Genes (5): CEBPG LRFN5 OGA SHH SLC35A2

Column: mmc3.xlsx-WGCNA-Unnamed_995
Genes (5): CDKL1 CSMD1 GPKOW KCNIP2 PDCD2L

Column: mmc3.xlsx-WGCNA-Unnamed_996
Genes (5): FRMD6 MAGIX MSRA SLC68A1 TMEM147

Column: mmc3.xlsx-WGCNA-Unnamed_997
Genes (5): COX6B1 CYP17A1 MAGED1 PINX1 PTGER2

Column: mmc3.xlsx-WGCNA-Unnamed_998
Genes (5): FERMT2 HSD17B10 KMT2B TAF5 XKR6

Column: mmc3.xlsx-WGCNA-Unnamed_999
Genes (5): BMP4 FAM167A NEURL1 PROSER3 TSR2

Column: mmc3.xlsx-WGCNA-Unnamed_1000
Genes (5): APEX2 CTSB GGN PDCD4 SAMD4A

Column: mmc3.xlsx-WGCNA-Unnamed_1001
Genes (5): BBIP1 FAAH2 FAM86B1 LGALS3 SAMD4B

Column: mmc3.xlsx-WGCNA-Unnamed_1002
Genes (5): AMER1 CASP7 FAM86B2 PELI2 RPS16

Column: mmc3.xlsx-WGCNA-Unnamed_1003
Genes (5): CHIC1 EID2 HSPA12A LONRF1 SLC35F4

Column: mmc3.xlsx-WGCNA-Unnamed_1004
Genes (5): ARMH4 CACUL1 FCGBP FGF20 PBDC1

Column: mmc3.xlsx-WGCNA-Unnamed_1005
Genes (5): DACT1 HDX PDGFRL RGS10 RPS19

Column: mmc3.xlsx-WGCNA-Unnamed_1006
Genes (5): APOC1 GPR135 NAT1 TIAL1 WDR44

Column: mmc3.xlsx-WGCNA-Unnamed_1007
Genes (5): SEC23IP SH2D4A SIX4 SNRPD2 ZDHHC9

Column: mmc3.xlsx-WGCNA-Unnamed_1008
Genes (5): AIFM1 BICRA BTBD16 ESR2 INTS10

Column: mmc3.xlsx-WGCNA-Unnamed_1009
Genes (5): CUZD1 LPL NOP53 PLEKHG3 RTL8A

Column: mmc3.xlsx-WGCNA-Unnamed_1010
Genes (5): ATP6V1B2 FAM24B IDS RPL18 ZFP36L1

Column: mmc3.xlsx-WGCNA-Unnamed_1011
Genes (5): ACADSB ACTN1 FTL NSDHL XPO7

Column: mmc3.xlsx-WGCNA-Unnamed_1012
Genes (5): ABRAXAS2 CCNQ NPM2 RPL13A SMOC1

Column: mmc3.xlsx-WGCNA-Unnamed_1013
Genes (5): BCAP31 DMTN EDRF1 PNMA1 RPS11

Column: mmc3.xlsx-WGCNA-Unnamed_1014
Genes (5): IDH3G MMP21 POLR3D PRR12 SYNDIG1L

Column: mmc3.xlsx-WGCNA-Unnamed_1016
Genes (5): ATP6AP1 CALY ISM2 TNFRSF10B ZNF578

Column: mmc3.xlsx-WGCNA-Unnamed_1017
Genes (5): LAGE3 MTG1 NRXN3 RPL28 TNFRSF10A

Column: mmc3.xlsx-WGCNA-Unnamed_1018
Genes (5): ADAM7 DIO2 SCART1 SLC10A3 ZNF581

Column: mmc3.xlsx-WGCNA-Unnamed_1019
Genes (5): FAM3A FLRT2 NEFL PGGHG RPS5

Column: mmc3.xlsx-WGCNA-Unnamed_1020
Genes (5): ANO9 EBF2 G6PD PTPN21 RNF225

Column: mmc3.xlsx-WGCNA_LPSig-LPSig
Genes (327): ACBD7 ACYP1 AGO2 AMH ANLN APOBEC3B ARHGEF39 ASF1B ATAD2 ATAD5 AUNIP AURKA AURKB BARX1 BIRC5 BLM BORA BRCA1 BRCA2 BRIP1 BUB1 BUB1B C18orf54 C1GALT1 CABLES2 CAD CARHSP1 CBX2 CCDC18 CCDC34 CCNA2 CCNB1 CCNB2 CCNE2 CCNF CCP110 CCZ1 CCZ1B CDC20 CDC25A CDC25C CDC45 CDC7 CDCA2 CDCA3 CDCA4 CDCA7 CDCA8 CDK1 CDK5R1 CDKN2A CDKN2C CDKN2D CDKN3 CDT1 CELSR3 CENPA CENPE CENPF CENPH CENPI CENPK CENPM CENPO CENPU CENPW CEP135 CEP55 CEP57L1 CEP72 CEP78 CEP85 CEP97 CHEK1 CHEK2 CIP2A CKAP2L CKS1B CKS2 CLSPN CNIH2 CSPP1 CTSV DAND5 DBF4 DCLRE1B DDIAS DDX39A DEPDC1 DEPDC1B DHFR DIAPH3 DLGAP5 DNA2 DNAH14 DNAJC9 DNMT1 DNMT3A DNMT3B DPF1 DSCC1 DSN1 DTL E2F1 E2F3 E2F7 E2F8 ECT2 EME1 ERCC6L ESCO2 ESPL1 EXO1 EZH2 FAM111B FAM161A FANCA FANCB FANCC FANCD2 FANCG FANCI FASTKD1 FBXO43 FBXO5 FIGNL1 FOXK2 FOXM1 FSD1L GAS2L3 GEN1 GINS1 GINS2 GINS3 GINS4 GPC2 GPR19 GPRIN1 GPSM2 GTSE1 HASPIN HAUS6 HAUS8 HELLS HES6 HJURP HMGB2 HMMR INCENP IPO9 IQCC IQGAP3 JPT1 KIF11 KIF14 KIF18A KIF18B KIF20A KIF20B KIF23 KIF24 KIF2C KIF4A KISS1R KNL1 KNSTRN KPNA2 LBX2 LIG1 LMNB1 LRP8 LRRC75A MAD2L1 MAP3K9 MASTL MCM10 MCM2 MCM3 MCM4 MCM5 MCM6 MCM7 MCM8 MELK MEX3A MGME1 MIS18A MKI67 MMS22L MND1 MNS1 MTBP MTFR2 MYBL1 MYBL2 NASP NCAPD2 NCAPG2 NCAPH NCBP1 NDC80 NEIL3 NEK2 NEMP1 NETO2 NMU NOCT NSD2 NTN3 NUF2 NUP107 NUP205 NUP210 NUP85 NUSAP1 OIP5 ORC1 ORC6 PARP2 PARPBP PBK PCLAF PCNA PDK1 PHTF2 PIF1 PIMREG PKMYT1 PLEKHD1 PLK1 PLK4 POC1A POLA1 POLD1 POLD3 POLE2 POLQ POP1 PPIA PRC1 PRIM1 PRR11 PSRC1 PTMA PTTG1 QSOX2 RACGAP1 RAD51AP1 RAD54L RANBP1 RBL1 RFC2 RFC4 RHEBL1 RMI2 RNASEH2A RRM2 RUMY1 RUMY2 RUMY3 RUMY4 SAMD1 SCLT1 SCML2 SFXN1 SGO1 SHCBP1 SHOX2 SKA3 SKP2 SLC20A1 SLC25A19 SLF1 SMC2 SMC4 SMC6 SOX11 SPAG5 SPC24 SPC25 SPDL1 SRPK1 STIL STMN1 TACC3 TBC1D31 TDG TDP1 TEDC2 TERT TFRC THOC3 TICRR TIMELESS TK1 TLCD3B TMEM132A TMEM183A TMEM63C TMPO TOPBP1 TPX2 TRAIP TRIM59 TRIP13 TROAP TTF2 TTK TYMS UBE2C UBE2S UBE2T UHRF1 ULBP1 VRK1 WDHD1 WDR53 WDR62 WDR76 XPO1 XRCC2 YEATS2 ZNF124 ZNF367 ZNF530 ZNF695 ZWINT

Column: mmc3.xlsx-LPC_gene_signature-gene
Genes (79): ANLN AURKA AURKB BIRC5 BUB1 CCNA2 CCNB1 CCNB2 CDC20 CDCA3 CDCA8 CDK1 CDKN3 CENPA CENPE CENPF CENPH CENPM CENPU CENPW CEP55 CKS1B CKS2 DEPDC1 DHFR DLGAP5 ECT2 FOXM1 GTSE1 HJURP HMGB2 HMMR JPT1 KIF11 KIF14 KIF20B KIF2C KIF4A KNSTRN KPNA2 LMNB1 MAD2L1 MCM7 MELK MIS18A MKI67 MND1 NCAPD2 NDC80 NEK2 NUF2 NUSAP1 PARPBP PBK PCLAF PLK1 POC1A PRC1 PRR11 PTTG1 RACGAP1 RAD51AP1 RRM2 SMC2 SMC4 SPAG5 SPC24 SPC25 STMN1 TACC3 TK1 TMPO TPX2 TROAP TTK TYMS UBE2C UBE2T ZWINT

Column: mmc5.xlsx-Sheet1-Table_S4_Primers_used_in_this_study
Genes (9): AURKA CHGA ENO2 EZH2 GAPDH HMMR KLK2 NKX3-1 SYP
